Paper: PMC11189521
Gene lists read by software from the paper's tables and supplementary files (Rummagene). Names were converted to human gene symbols, whatever the organism studied; row order is not kept.

Column: 41598_2024_64829_MOESM7_ESM.xlsx-Sheet1-Supplementary_Table_6_Primer_list_for_qRT-PCR
Genes (30): EHF ELF1 ELF2 ELF3 ELF4 ELF5 ELK1 ELK3 ELK4 ERF ERG ETS1 ETS2 ETV1 ETV2 ETV3 ETV3L ETV4 ETV5 ETV6 ETV7 FEV FLI1 GABPA GAPDH RUNX1 SPDEF SPI1 SPIB SPIC
